Paper: PMC3590146
Gene lists read by software from the paper's tables and supplementary files (Rummagene). Names were converted to human gene symbols, whatever the organism studied; row order is not kept.

Column: pone.0058326.s005.xls-Mismatch_comparison-Gene_name
Caption: off-targeting potential determined by thermodynamics, thus it cannot prevent all off-target silencing effects (see **Table S4**)  Picky, Mismatch and BLAST off-target screening comparison. The thermodynamically ranked Picky off-targets for each siRNA candidate are compared to their ranking based on mismatch count (the method adopted by siDirect; see spreadsheet “Mismatch comparison”) and to their ranking based on BLAST (the method adopted by siDesign; see spreadsheet “BLAST comparison”). For mismatch count based off-target prediction, it can be observed that a higher mismatch count does not always reflect the off-targeting tendency predicted by thermodynamics – either a stronger potential off-target can be overlooked because of a higher mismatch count (orange rows), or a weaker potential off-target can be overestimated, thus causing a good siRNA to be rejected, due to a lower mismatch count (the blue row). Generally, mismatch counts do not directly reflect off-targeting potentials (yellow rows). For BLAST based off-target prediction, the small variations in E-values do not reflect the large variations of off-target potential predicted by thermodynamics (orange rows). Some potential off-targets were missed by BLAST even at relaxed search parameters (pink rows). Generally, BLAST ranking does not reflect the thermodynamically predicted off-target potential (yellow or cyan rows).(XLS)  Click here for additional data file
Genes (16): AFG2A, ARFGAP2, BLTP3B, CACNA1G, CEP97, DST, EGF, IDH1, ITPR1, ITPR2, KALRN, RAB21, RAPGEF1, SYBU, TTC21B, UBL4A

Column: pone.0058326.s005.xls-BLAST_comparison-Gene_name
Genes (37): ARHGEF10L, BAZ1B, COX7A1, DNAJC6, E2F2, GDPD1, GLDC, HOXA11, IDH1, ITGAX, ITPR2, MAPK10, MICAL3, MMP2, MPI, NCAPH, NFASC, NFAT5, NOMO1, NUDT21, OTOG, PNISR, RAD54L2, RELL1, ROBO1, SEMA6B, SFSWAP, SGCB, SHTN1, STX1B, TBKBP1, TPR, TRIM28, TRIT1, TTYH2, UBE2R2, ZBTB32

Column: pone.0058326.s004.xlsx-Sheet1-Gene_Name
Caption: Mix (Roche) using LightCycler 480 II (Roche). All qPCR primer sequences are summarized in **Table S3**  qPCR primer list. The specific transcripts that can be amplified by the primers are listed.(XLSX)  Click here for additional data file
Genes (23): CEP97, DNAJC6, EXT2, GGA1, IDH1, ITPR1, ITPR2, MAPK10, MICAL3, MMP2, MTCL2, NCAPH, OTOG, PDE4DIP, POLR2A, RPLP0, SYBU, TBP, TPR, TRIM28, TSPAN7, TTYH2, UBE2R2

Column: pone.0058326.s003.xlsx-self-design_siRNAs-Unnamed_8
Caption: from siDirect designed siRNAs and the other from siDesign designed siRNAs (Table S1 and **Table S2**)  Formatted Picky output for all siRNAs used in this paper. Picky output is separated into three worksheets: self-designed siRNAs, commercial siRNAs (IDT) and commercial siRNAs (Sigma). Among the listed siRNAs, 11 have predicted off-target genes with thermodynamic scores below 10, and all such off-targets are listed. The other 20 siRNAs have no predicted off-target genes with thermodynamic scores below 10, thus only the off-target gene with the lowest thermodynamic score is listed. The specific meaning of each value in the file is explained at the beginning of the ‘self-design siRNAs’ spreadsheet.(XLSX)  Click here for additional data file
Genes (23): ARHGEF10L, BLTP3B, BNC2, CAPN2, CEP97, DNAJC6, DST, IDH1, ITPR1, ITPR2, MAPK10, MICAL3, MMP2, NCAPH, NCBP3, OTOG, PLCXD3, SFSWAP, SYBU, TPR, TRIM28, TTYH2, UBE2R2

Column: pone.0058326.s003.xlsx-commercial_siRNAs_Sigma-Unnamed_8
Genes (10): EXT2, GGA1, IDH1, ITPR2, MED12, MTCL2, PDE4DIP, TRIM28, TSPAN7, ZNF622
